Gene lists read by software from the paper's tables and supplementary files (Rummagene). Names were converted to human gene symbols, whatever the organism studied; row order is not kept.

Genes (5): BAG6, C6orf47, CLIC1, GPANK1, PRB3
Column: molecules-28-04341.pdf-9-Unnamed_0

Paper: PMC10254124
